Paper: PMC7442652 (part 6 of 14)
Gene lists read by software from the paper's tables and supplementary files (Rummagene). Names were converted to human gene symbols, whatever the organism studied; row order is not kept.

Column: 41467_2020_17876_MOESM8_ESM.xlsx-Data_5-Unnamed_10
Caption: Supplementary Data 5
Genes (1543): DUSP1, KANK1, TRPM2, AK2, ENTPD1, DDX50, PDCD10, NFASC, MRPL43, RAB11A, XAF1, CX3CR1, CPVL, NLRP1, TRIO, SLC25A33, RBBP6, SPSB3, IWS1, BCO2, CECR2, ARHGAP17, RGS12, ST13, ARPC2, MAP3K5, ATP6V0A1, DCP2, EML4, KAT2A, MADD, SLC25A25, MBNL1, UBB, CCDC7, SNX9, SPARCL1, PPA1, HIBADH, LITAF, SERF2, CD86, ZNF331, HLA-DRB1, RNF216, ITGAX, MORF4L1, RNF122, DGKB, NPAS2, CSF3R, CAPZA1, EFHC1, PAIP2, POLB, ELOVL5, INPP5A, ARPC1A, LIMS1, SMIM14, HLA-DRA, IFI16, RCOR1, BTN2A1, PDIA3, AASDHPPT, PMP2, ADAM15, AFG2A, LIMK2, DAZAP2, ENPP1, CYB5R2, SLC8A1, HELB, HMOX2, CAMK1D, DDIT4, ESRRG, DCAF5, LARP6, SLC11A1, ZSWIM6, CDKN1A, KCNMB1, GLTP, IFNGR1, RARS1, RAB20, RGS1, IPO11, YME1L1, EXOC6B, ELF2, UBE2E1, KALRN, FMNL3, CAPZA2, CNKSR3, MCU, DENND3, RFX4, C1orf35, H2BC21, EXOC4, ECHS1, EIF3H, ITPR1, SMARCA2, HAVCR2, IDI1, AOAH, PLLP, A2M, ICE1, XKR6, TCF7L2, ANAPC16, ATP13A3, GALNT2, SQLE, SLC17A9, TFAP2E, AARS1, JUND, ADD1, TNFRSF10B, SLC2A5, CBR4, ARPC1B, FADS1, LAMTOR4, SSBP2, SIRAL2, CRLF1, ZNF274, APOC1, GRB2, CASS4, ST3GAL6, RAC1, C1QA, FAM149A, SERPINI2, OGFRL1, RSF1, PAQR3, LDLR, TGFBR2, ZNF706, ARRB1, KIF16B, NTRK2, MUS81, CCDC134, ATF7IP, JUNB, CHST11, TMEM60, FASN, MED23, GPCPD1, OLR1, ZNF516, EPB42, AEBP1, ACER3, ARHGEF10L, MOB1A, HERPUD1, PPP1R15A, FCHSD2, DRAM2, MACROH2A1, HSP90B1, FAIM2, RPS16, TSG101, IRF8, DNAJA4, ARGLU1, TBC1D22A, MS4A6A, ZNRF2, KCNK1, ETV6, BCL6, SNU13, TMOD1, NFATC2, PCDH7, SOAT1, RIN2, ID3, UGT2B15, HSPA4, UVRAG, RAI1, STX7, ERMAP, PLEKHB1, GALNT10, ETV5, ZNF169, CDC42SE1, CENPP, TNFAIP3, RANBP2, SH3BGR, KBTBD12, RNF166, PELI2, KCTD18, KIAA0930, SLC23A2, CHSY3, SDHB, NUP93, OXR1, AP3B1, NIPAL3, GAB1, NAA40, IFNAR2, SRBD1, TMED9, RPS6KB1, GPRIN3, SOX8, FYRD1, EPOR, PCSK7, PIAS1, NFKB1, NIPBL, RCC1, PHACTR2, PLBD2, FSCN1, S100A11, ARL14EP, GADD45B, NOD1, IZUMO4, IFNGR2, PSMB7, COPS8, HOOK2, STAT4, PRKCE, NSUN4, ISG20L2, WBP11, APAF1, RHEB, TMC7, PITPNA, USF2, SRSF10, SLCO2B1, ZFHX3, ZNF827, PSEN1, VPS26A, RUNX1, UBAC2, DRC11, GOLGA7, ARHGAP15, CD83, C3AR1, DUSP10, RBM4B, PHACTR1, TET3, RGS2, PDXDC1, PLD3, LCP1, KCNIP1, SERPINH1, FGD3, PHGDH, IL17RA, PDE7A, ST6GAL1, PIK3IP1, CLIC4, ECH1, LOXL3, CKS2, PCBP3, BLNK, CPED1, PDE1A, HLA-DMB, GPC5, HS2ST1, URGCP, STK4, SLC37A1, VPS37B, KAT6A, AIF1, PIKFYVE, PAPOLG, PHLPP1, TXNL1, EI24, SLC3A2, TBC1D30, TBC1D32, NCOA1, PLAT, ELMOD3, MYO1E, ZFYVE9, APEX1, RHOU, YWHAQ, SNX3, SIRT2, PPP6R2, UBASH3B, ARL5B, CCNL1, USP6NL, ADAMTSL3, BANP, GNA12, ECHDC1, ZCCHC2, PYGO2, BAG3, CH25H, RAB35, TAOK1, ZMYND11, HLA-C, CELF2, SDC2, DENND2B, ANKDD1A, EPS15L1, SRRM2, RGS19, CIRBP, ARL5A, CFLAR, SRSF2, C4orf46, OCLN, ANK3, IL1B, ATG7, HCK, LDLRAD4, DDIT3, SQSTM1, HSP90AA1, CREG2, HSPA2, KIAA2013, MKNK2, SCIN, KLHL5, EHD4, RSBN1L, PDPN, TNC, ARHGAP20, IKBKB, NCSTN, HDAC5, UFL1, CSNK1D, WAPL, TNS3, MTOR, EPB41, ELL2, SERBP1, NFIX, RREB1, GNA13, SERPINE1, NAGK, DHRS4, PYGM, PDSS2, GRK5, SERP1, MTCH2, SIPA1L2, DIP2B, SBDS, SPECC1, PRKCH, IER3, USP47, ATP2B4, CDKL1, STOX2, CDK5RAP3, IER2, ITGB4, COQ10B, GPR183, SPAG1, NR3C1, PDE4DIP, SNX5, CPEB3, OGFOD1, ZBTB8A, HSPD1, HPS3, PFKFB2, IGF1, CYCS, WDR75, PYGL, TOP1, C12orf75, CYRIA, UBE2B, RHOB, RPS19BP1, ADAMTS19, HLA-DQB1, MEAF6, QTMAN, SPTY2D1, MEF2C, MANBA, MAP4K3, SLC2A3, HSP90AB1, ENO4, RPLP0, TRDMT1, ALDOA, NCK2, CHORDC1, PTPRE, ZBTB1, ADAM9, FBXW11, MAP3K3, HLA-A, MAPRE1, SLC4A7, HLA-DPB1, SAP130, AKAP13, MALT1, AEBP2, AFF1, CTSZ, ATP6V1H, DOCK4, LYRM4, CSNK1E, ADAP2, SNRNP70, XPO1, PSAP, ANGPT2, PACC1, BICD2, TMEM71, LRRK1, MAP7D1, SAP18, CXCL8, DDR2, ZFP36L1, AHSA1, FLI1, DPP7, PADI2, PLSCR1, ARHGAP1, INTS6, EPDR1, MYLIP, RPS19, BHLHE40, SRSF7, GYS1, PCMTD1, GNB1, TAF4, HSPA1A, NR4A3, STAT3, ANKRD12, WBP2, SKAP2, TEAD1, ITSN1, APOE, NECAP2, GPR180, LRCH1, HNRNPA0, HSPH1, AHCYL1, HOXD1, SEC61A1, MOG, ALAS1, RGL1, COPB2, SAT2, RGS18, NECAB1, UGCG, ITM2B, MTFR1, TMBIM1, RPL7, FTL, ACTB, PPP4R2, TMX1, REL, ARHGAP42, MRPL23, SAMD9L, PRKD3, GTF2F2, TIMM23B, COPG2, LARP4B, PRICKLE1, DHRS9, BACH2, UPF3A, RUVBL1, BAALC, UST, PLCB1, TBC1D23, IL17RB, IKZF1, CMTR2, SYNDIG1, LGI1, MGAT4C, SHQ1, IRAK3, NHSL1, CLEC2B, JAK2, NPEPPS, INSIG1, PGAP1, SLC1A4, SOCS6, PRKAG2, NSMF, SUGT1, MORC2, MAPKAPK2, SPPL3, LARP4, NAV3, B4GALT1, GNG12, DLG1, MSH3, FPR1, CHPT1, ARHGAP26, BCL2A1, SNX19, ST6GALNAC3, SSH2, BAG4, CDYL, DOCK2, UBAP1, MRAS, ARL16, HSDL1, APC, SFXN5, CDK10, FNBP1L, SEL1L, SARAF, NUP88, ANO4, RAB32, C5AR1, PKN2, DUSP15, ACSL3, ID2, NPL, SRGN, CERS6, CCL20, YPEL2, RGMA, CYLD, RASSF3, SH2B3, VMP1, DOCK8, MBOAT7, FAM184B, ADCY2, KCNN3, NT5C, SWI5, COQ4, ADRB2, SESN3, RPUSD3, TMEM260, SRSF4, SH3PXD2B, TMSB10, BMP2K, EIF4A2, BCL2L1, LYSMD3, IFNLR1, ARHGAP5, SRP54, EXT1, PARD3, TGFBR1, PNKD, LPAR1, SYNGR2, GPR107, JTB, UTRN, TTC23, NRG3, TET2, AHCYL2, CCDC86, NR4A1, CCZ1, DCT, ABI1, SBNO1, GCNT2, BNIP3L, CCDC170, FCHO1, RASGEF1C, DNAJB6, OPRM1, SEC61B, ABR, FBXO3, RSRC2, SNCA, ADAM28, ARL17B, DYNLL1, TRIM13, ARL15, RFX3, B3GNT5, COA4, ANXA7, SCARB1, B4GALNT4, WDR33, COTL1, FMN2, HMGCR, RNF111, TRPM3, PACS1, CD69, RUVBL2, DENND5A, SYTL3, RALGPS2, AREL1, ZNF592, CALM3, C1QB, VRK2, BLOC1S2, MMAB, RAB31, TBL1XR1, TADA3, TNIK, STARD3NL, MARCHF3, GFPT1, AKAP10, ANKFN1, TPST1, PPP1R18, HIP1, MAP3K2, CTTNBP2NL, NUAK1, FNDC3A, RAPGEF1, UMAD1, PHF21B, TGFB2, TCTN3, TMEM108, GUK1, EZR, MCL1, PDCL, MEF2A, UBE2J1, FANCC, MXD4, PELI1, PRUNE2, GUSB, GLIS3, NIF3L1, ADAMTS18, TH, RASSF8, BLVRB, NR4A2, IRAK2, TM2D2, VGLL4, MAL, CTSH, SLC25A18, SLC1A2, CLK1, GLUD1, BCAT1, SLC25A3, TMEM63B, LY86, DEK, PCF11, PACRGL, RRAGA, RAD51B, XRN1, DUSP16, H3-3B, BAIAP2, RYR3, CACYBP, BCKDK, MARCHF1, TRAPPC12, DNAJB11, ADISSP, TSHZ2, SLC7A5, FRMD4A, PPT1, MXD1, UBR4, NCMAP, PRDX5, RERE, SPATA22, SKIC8, ZHX2, SFMBT2, CRBN, PDE3B, TRAF3IP3, PTCH2, FBXW4, ATF3, LPXN, PLEKHO1, CUL1, EIF2AK2, FBXO2, H2BC11, RBM33, ENOPH1, HDAC9, SLC17A5, HINT3, CAND1, MB21D2, PARP16, TAGAP, HES1, BCAN, VASH1, NEURL1, EEF1B2, LSM14A, FBXL17, CHD8, TTLL7, PRDM1, RAMP1, RNF5, RABEP1, PPP2R2D, TBC1D20, OAZ2, LAMB2, SWAP70, LGMN, ZNF277, TMEM176B, GABARAPL1, MAPT, SORL1, PDGFRB, PANK2, SRGAP1, QDPR, RTTN, ANKFY1, KLF10, PITPNC1, LHFPL2, HSD17B7, ACTR3, TYROBP, SLC30A9, HLA-DQA1, PLEC, SMG6, DEPTOR, PIGN, CYBA, HSPB1, TMEM119, SIK2, TACC1, COX5A, ABLIM2, DNASE2, PARP14, RGS16, MKNK1, FMO4, EPSTI1, GMEB1, CACNB4, GRID2, CTNNA1, DCXR, PUSL1, PRCP, PDCD4, ARRDC3, ZNF75A, CAPZB, KLHL28, P2RY12, CLU, POFUT3, CASP9, ITPK1, CDK17, MGRN1, SHANK2, FCER1G, HAX1, CEP57L1, LRP6, P2RY13, PPP1R16B, TMEM156, LAPTM4A, ZNF267, FNDC3B, DHX32, SLC25A37, MLKL, CDK5RAP2, KIFC2, SH3TC1, FOXN3, RASA1, ZNF573, ID4, CEBPA, RGS10, SLC6A15, DENND11, RIOK3, HMG20B, ARRDC1, CST3, MLST8, KIRREL3, FCHO2, GOPC, PTAFR, CHD7, XRCC5, SERPINB9, TUBA1A, GAB2, LACTB2, MMS19, EMC6, CYB5R3, CD14, IFT74, MPHOSPH8, RPS3, EIF4E, CREB3L2, AK1, CRADD, PER3, SLC25A32, GFAP, COL21A1, FAM135A, PARP8, SCYL2, DPP10, PGBD5, SLC7A10, LPAR6, MAG, XBP1, ESYT2, PLA2G4A, STK38L, TMEM131, NEMF, PIGF, IPO7, PBXIP1, TTC21A, SLA, IL6ST, RNF149, LUC7L, PNN, GLCCI1, EMC10, EIF2S2, FIBIN, SPCS1, MED13L, ZNF91, PLEK, DYRK1A, GPD1L, USPL1, IER5, CGGBP1, FOXK1, STRBP, SND1, BTG3, LRRC37A3, LILRB4, CREM, GPM6A, USP37, ANKRD11, TRIM26, GARNL3, CSGALNACT1, NEDD4L, ECHDC2, NAF1, PRKAG1, TUBE1, PPP2R2B, SCAMP2, RHBDF2, PCDH17, ANAPC2, RIPK2, DENND4A, RAB7A, BIN2, TAF2, LPP, TBXAS1, HLA-DPA1, ILK, PSMA1, CYTH4, ARHGAP24, GSK3B, DDAH1, TXNRD1, AP5M1, GATAD2A, MYH9, PDE10A, RILPL2, AXL, STIP1, LAMTOR1, USP16, CDK19, TAB2, SEC23A, KIAA0319L, AZIN1, DSE, B2M, RYR1, DGCR2, ZNF33A, LPCAT2, IFT20, RUSF1, LAMA2, HARS1, GPR17, RAB12, KLF9, GALNTL6, TFEC, RHOH, ST3GAL3, UGDH, GAA, HIF1A, SUPT20H, CTSB, DISC1, CYRIB, EIF2AK3, FILIP1L, PTPRC, MTCH1, TRANK1, ARL8B, MTMR14, ZNF302, TTC7A, CFAP20, TTYH1, MAP2K7, LPAR5, DPYSL3, TAF1D, STARD13, CHD1, IFRD1, AQP1, PAG1, SMG5, SSH1, ACTG1, HPSE2, RASA3, TUBA1B, STAG1, CA2, WBP2NL, APLP1, CRY1, IL18, IFFO1, ANGPTL4, D2HGDH, IL10, CDC27, TMEM120B, BCAS2, TLR4, ZNF430, MSMO1, HM13, ABHD12, IL10RA, MED29, HMGCS1, SORBS1, CD84, MFSD11, MEF2D, TYMP, ITPR2, SPP1, ALOX5, ZDHHC6, CXCR4, TULP3, MRRF, CHD9, FRMD4B, STX11, ZFP36L2, CUL4A, NFKBIA, TMEM101, MBD6, TENM2, HS3ST4, ITGAM, KYNU, SEPSECS, ITGAE, SLC38A1, CYTH3, GPR155, AFF4, AKT3, TTYH3, NOC3L, NKIRAS1, SURF4, EXOC3, KCNQ3, SNX13, LYN, PDE1C, WAC, FOXP2, ATP6V0B, APBB1IP, NUDCD3, RPS9, NAPA, CLDND1, LAT2, SH3RF3, PTPRJ, BIN1, FRMPD2, VKORC1L1, CNOT6L, NUP58, REV3L, ACSL1, INPPL1, TSPO, CES2, OSER1, HMOX1, HLA-E, PEA15, SLC16A1, NCKAP1L, NAA15, ITGA7, TANC1, PHYHIPL, SREBF2, SCUBE3, EXOSC8, HSPA5, ZNF611, NKAIN3, BTF3, FGF1, ADM, PIK3R5, RCSD1, CAMK2D, TM7SF2, WDFY4, MMP24, RB1, APMAP, USP34, ANXA2, SLC4A4, MARK3, STX4, BTG2, U2SURP, MLXIPL, HEATR5B, INPP5D, AMOTL2, LASP1NB, GNB4, KLF2, ERGIC1, MCC, MIS18BP1, ARID5B, OGFR, TOB1, SLC1A3, RPS13, ATF7IP2, EPB41L2, IRAK4, FAM177B, JUN, CERS4, RHOQ, PLXNB1, SLC7A14, EYA2, YTHDC1, KLF6, ZFAND2A, MYO1F, AP1M1, CD74, RUSC2, TIAM1, AMZ1, SAMD3, ZFP36, ARIH1, MAML1, MCF2L2, AAMP, ZNF324, THTPA, RNF168, TIMM13, TOPORS, UBE2D4, IMMT, STAM, LIPG, ACAT2, ARHGAP25, TMIGD3, FGD4, PKDCC, TCAF1, SEC14L1, AQP4, CLEC9A, CSAD, MSR1, MED28, MAML3, KCNJ16, TOM1L2, SNAP23, H2AC6, NKTR, TBC1D4, IQCE, HSPA6, UTP6, CTNND2, APPL2, ATP8B4, CEACAM1, RUFY3, RCHY1, CYTH1, SAMSN1, PSD2, EFEMP1, CNDP2, TMCC2, RILP, RNF138, SMURF2, SC5D, LARS2, CAB39, RABGAP1L, WTAP, SDR39U1, UBN2, SMAP2, PLK2, STIM1, CYP27A1, RAP1A, PTGES3, ANKRD13A, GBE1, MAML2, TNFRSF1B, RHOT1, FBXO11, ALOX5AP, PMEPA1, PPP3CA, HSPA1B, ERI3, AP1B1, NHERF1, ARL3, WDR49, ZC3HAV1, GATB, COLQ, BACH1, PRAM1, PAIP2B, SNX17, ZNF524, DPY30, ST3GAL1, FDFT1, FCGR2A, ASH1L, HINT1, HSPA8, UBTD1, RIN3, SH3BGRL3, PLXDC2, PLCL2, ELAVL4, CDH23, C3, SYT17, YY1AP1, SSR3, MNDA, RHOA, RFX2, CDHR3, SAR1B, FUT9, CD82, MDC1, GOT1, CYP20A1, TGFA, EFNA5, EPG5, ZZEF1, TAOK3, IVD, FLOT1, TPI1, TMEM50B, ARHGEF40, JKAMP, NAA20, MAP3K8, CYP3A5, MFAP3L, MAP1LC3B, PDGFB, MGAT3, UBC, UBA2, FCGRT, SEC31A, TUBB2B, OGDH, MYOF, DRC2, GNAQ, RNF144B, NPC2, MGAT4A, CPQ, NOTCH2, CORO1C, EBI3, IL1RAP, HOMER2, ANKRD44, SPARC, GPR132, CD53, ARID1B, DTNBP1, MIOS, HLA-B, CDC42SE2, ETNPPL, SLC30A4, PIP5K1B, AUTS2, NKD1, CRHR1, OXLD1, PARD3B, FAM76A, NEU1, MSI2, NUDT3, LSAMP, RRP1B, HIRIP3, NAMPT, PMP22, OSBPL3, FBXW7, HMGN4, TBC1D1, MBP, TAL1, CMTM7, KCNK13, ATXN7L1, PEG10, ASPA, HDAC1, TSEN34, TENM4, TMEM9, MED12L, PEPD, UBR2, SYK, OPALIN, CCNH, PALD1, MRFAP1, AKR1A1, RCBTB2, YWHAZ, BSG, DYRK1B, IRAG2, ANO6, MAPKAPK5, PABPC1, C1QC, IDH1, GPD2, EVI5, SNTA1, PFKFB3, NCOA2, JDP2, DNAJA1, PUM3, UBE2D1, KLK6, SMYD3, GRAMD1A, NGLY1, NUFIP2, STX5, CDC50A, FOS, RPL15, BTAF1, ASAH1, TYK2, COMMD10, PRKAR1A, MRPL20, ATN1, C14orf119, ALKBH5, NAA35, CPEB1, SEPTIN2, EPC2, CSF1R, G3BP1, CAST, P4HA1, PPP2R5B, TRA2B, RAB1A, RPS21, DHRS3, BST2, AGAP3, NRP2, NFKBID, KANSL1, UBR1, MPZL1, DNAJB1, ATP2C1, PLEKHM3, ELOVL1, B4GALT5, CCDC91, SGK2, GPBP1, CIITA, JAZF1, EXOSC5, HNRNPK, SETD5, CLTA, LAPTM5, LRIG1, NDUFAF1, HMGN3, ATP6V1B2, BBX, PLAUR, PTMA, VPS45, ABCC4, CLEC7A, CCDC90B, COPA, G0S2, EHBP1, PRKCB, DPM1, MAP9, RING1, SIRT3, FOXP1, RLF, RUNX2, SCARA3, CMIP, SCFD1, ZNF710, NDRG2, FIG4, CD9, SIPA1L1, NINJ1, RAF1, MFGE8, JARID2, MUSK, SLC31A2, CUX1, ARHGAP22, RBM47, PAK1, LETMD1, PPARD, WDFY3, TMEM244, BNC2, CNTN1, NFIC, DYNC1H1, ARAP1, SLC2A13, FRY, TRMT1, CLYBL, SKIL, MLC1, ACADM

Column: 41467_2020_17876_MOESM8_ESM.xlsx-Data_5-Unnamed_11
Caption: Supplementary Data 5
Genes (1541): KEAP1, LRRC8D, CDC42EP1, DBF4B, TMCC2, GATB, TNFRSF21, CES4A, UBE4B, TRIM44, RTKN, CTNNA1, PKD2, CCDC7, TMEM230, GLDN, APP, MFN1, SPIN1, PIGF, DYNC1I2, RANBP17, CPD, STAMBP, ELAPOR2, BAIAP2L2, ZFYVE16, TCP11L2, LAYN, MYO5A, DNAJC6, CTTN, CCDC112, PHC3, CPEB2, LRRFIP2, SLC44A1, N4BP2L2, NPC2, FBXL7, NAIP, FHIT, UBL5, STXBP3, HECW2, SGIP1, MAN2A1, CDC42EP2, TATDN3, PRPSAP2, KLHL42, SLCO1A2, FBXL4, FTCDNL1, GNAQ, CDK5RAP2, ANP32A, SNX29, AIG1, AMER2, APBB1, PI16, RBX1, SORT1, CNP, AMPD3, BCAS1, NXPE3, EFHD1, KIAA1328, VTI1A, GJC2, MEGF9, DNAAF9, NKTR, PLEKHH1, ACTB, S100A13, YPEL2, RHBDD1, HMGN2, TNKS, WDR20, BIRC6, SH3BP5, UBE2R2, SVEP1, VAPA, GOLM2, ANAPC16, DTNB, AGO2, MSRA, CHMP2A, AGBL3, RSRP1, SSBP3, ATXN3, PPP2R2B, PLD1, INF2, SERINC1, SNX1, POLR2I, CCDC82, LANCL2, LTN1, COX19, GPX4, PSMB7, HMGN3, PACC1, SRPK2, GALNT15, BIN1, CDKL2, TBC1D12, SFT2D1, A1BG, RAB30, ENO4, RPL38, OSBPL9, LLGL2, CRYAB, ACVR1C, MAP2K4, AIF1L, CYP7B1, PCCB, LAMP1, ACSS2, PGAP4, DDHD1, TESK2, TF, ATOX1, NAP1L4, ARL6IP6, TMEM125, TRIM36, ITCH, ZNF146, LGALS1, LURAP1L, PSTK, LAMTOR1, NLN, DUSP16, CNTN2, ZNF708, RIC1, MGAT5, COX5B, ZNF451, IPO13, SCAPER, ZDHHC14, UBE2G1, PRKACB, ITGB8, CALD1, DOCK9, SLC12A2, TLE4, CDC14B, USP30, TLK2, EID1, MYSM1, MMS22L, IGSF8, SYNJ2, FCHO1, MYH11, GALK2, NIPA1, PCM1, APBB2, CALN1, DYNLL1, AFF3, CHMP5, TTLL5, USO1, MTERF1, EYA3, RNASE1, FMN1, FNTB, DCTN6, HS3ST5, TBC1D5, GNA14, BORCS5, DPY19L1, PYURF, ATG13, GUK1, CDC73, ARHGAP17, ENOPH1, BRMS1L, VPS13C, ABCA5, TMEM59, GAREM1, TMEM258, LRRTM3, MBD5, VRK2, TSC22D4, SF1, GET1, CLTA, DYNC1LI2, COL9A2, GSN, PHTF2, SNX24, PRUNE2, COBL, CNKSR3, ABHD17B, CLIC4, SLC31A2, KIF1A, ZBTB38, FAM229B, SMARCAD1, CXADR, RAD50, RFTN2, CLMN, BTBD3, DOCK10, RAP1GDS1, NIPAL3, ARB2A, MAN2A2, TOX3, DAPK2, GABPB2, SH3PXD2A, FGFR1OP2, NT5DC1, SAMD4B, CDKL1, FDFT1, DCUN1D1, EIF3J, CREB5, PIEZO2, CD22, NAA25, GOLGA4, NBPF1, PIDD1, TRPC4AP, ARL8A, SH3GLB2, KCNH1, PRPF39, SMC4, MACIR, DNAH17, MOBP, PPP2R2A, DSCAML1, PAFAH1B1, MAX, FAU, DOCK3, UBA6, CTDSPL2, PIGU, ABHD5, RBFOX1, KLHL2, PEBP1, GLTP, C1orf122, SASH1, HBS1L, TERF2IP, TMEM128, FLNB, NDUFB7, MTCH1, B3GAT1, TPPP3, OTUD7A, NRBP2, MSMO1, KCNQ1, GLUL, NFKBIZ, OST4, DPYSL5, ZEB2, PSD3, RAD51B, AVEN, SALL1, QKI, SAR1B, VMP1, BTRC, TSEN15, CBFB, RASGRF1, KDSR, GARRE1, PREX1, GAB2, FAM221A, PRELID2, PWWP2A, MOG, FBXO42, CRTC3, POU2AF1, CLASRP, EIF4H, ATP9B, RASGRF2, CHKA, ASH1L, RALGAPA1, ZBED5, RNF220, BTBD9, FUT8, PLPP2, C1orf198, INPP5F, SPG11, RNF13, MBNL1, DAAM2, UGGT2, AGPS, MARCHF10, MICU3, ENPP2, HCFC2, EPS15, INVS, CRYBG3, NAALADL2, SPOCK3, TMEM50A, RBM48, CEP170, HDAC11, PIGP, TRPC1, MAL, TCF12, GRB10, DIP2B, EEF1A1, UBXN1, CD47, TUBA1A, FRYL, PKD2L2, ATG4C, MBP, NRXN3, TRIM2, RAPGEF5, COMT, SEPTIN4, EVI5L, NFE2L2, MARCHF8, STMN4, CDK18, DIP2A, FRMD4B, GPHN, PTPRD, LNPEP, TMEFF2, THAP6, TRIM13, PTPDC1, SLF2, NEK1, MAP1LC3A, KIF21A, DNM3, ELOVL5, WSB1, KLHL24, SLC4A8, AAMDC, GNAO1, RASA1, POLR2F, NFIX, BCL2L1, CFTR, SOX10, PAFAH1B2, CCDC122, SRRM1, NKAIN2, POMGNT1, GIGYF2, POGZ, FAM171A1, FECH, KCNK1, SLC16A7, MLH3, MRFAP1, FAXDC2, FAM131B, RPL18, MARCKSL1, MAPK8IP1, MAPRE2, GAB1, CNTNAP4, CDC42BPA, GNAI1, ENPP4, MGST3, TTC14, COX4I1, FBXO7, ABHD12, RPL28, TJP1, PPM1G, PLXND1, C11orf71, WDFY2, SPOCK1, UBE2E2, THOC1, CYTH1, PPDPF, LAMTOR4, DTD1, ANKH, COL16A1, CDK17, MTMR2, PPP6R3, WDPCP, PHC2, AZIN2, DST, PALS1, TMEM64, TMTC2, MFSD6, PTBP2, C12orf56, ZNF652, PPP2R3C, TAX1BP3, MYL6, ANAPC5, TATDN1, JAKMIP3, MMAB, ATP11B, GCA, CHRM5, CPS1, GXYLT2, CCDC91, ATM, DOCK5, ADIPOR2, DYNC1I1, STX8, UHRF2, ARL6IP5, RBM11, RNF111, NDUFB2, SQLE, EMC10, FIS1, SEMA7A, EVA1C, RNF34, SORCS2, TTLL4, SCARB2, SLX4IP, FOXJ3, PDS5A, TRAPPC9, PARP1, ATL1, IFIT3, USP31, NDRG1, RAMP3, LSS, PSRC1, AP3B2, PLLP, IWS1, DPY30, MRPS22, UBA52, URI1, EFNA1, UFL1, CFL2, LGI3, CRADD, TECR, ANKRD13C, TIAL1, SS18L2, S1PR5, NSL1, SH3TC2, SGMS1, RBP7, PEX3, NMRAL1, SHC4, TANC1, COPE, MBNL2, GIPC1, SPPL3, PDE1C, SLC7A14, NPC1, DLC1, STEAP1B, ATE1, CDH20, TBCB, PRKCSH, GANC, TMEM140, GPR137C, GINM1, SSNA1, ROM1, ZNF280D, METAP1D, GPD1, ACER3, SLC25A13, PTPRF, CRYL1, CCP110, ADCY5, S100A1, FBXO32, PICK1, NDE1, MAG, EXOC1, PFKL, CPQ, ATL3, NHLRC3, VSTM2B, KIF13A, ETFB, SNX9, TRMT10A, HMSD, ADAM10, RNF152, TMEM98, BRF1, PHF3, ZNHIT1, AKIRIN1, KCTD8, RAI14, GAL3ST1, GSTK1, PICALM, PEA15, TOB2, SMARCA5, SGTA, ZNF718, LZTS2, ZC3H13, TMEM184B, CCSER2, LMTK1, ZNF638, HEPACAM, PLEKHG3, MAGI2, DDR1, MAST3, PTMA, RAB11B, SANBR, DPH6, NCOA7, KCNJ10, COPS2, HTATIP2, DDI2, DPYD, MTX2, HCN2, FAR1, RNH1, MYLK, RILPL1, KMT2E, ZNF565, HIBCH, UBE2D2, PKP4, PAPSS1, ARHGAP1, MDM4, AGTPBP1, PIGK, TBC1D2, CPPED1, RPS15, STAT2, SESTD1, SGCE, ST3GAL5, UGT8, APLP1, PLCH2, HERC4, SGPP1, CLASP2, PPM1H, CAMK2N1, MAP4K4, KANK4, KATNAL1, EPB41L3, DIXDC1, MAP3K7, RNF130, SPCS1, MAP7D1, CUTA, KLF7, FA2H, SHTN1, SERAC1, CBR1, MIEN1, WDR7, ANKRD65, NASP, FRK, GPSM2, TFDP2, ENOX1, DLG1, CYP2J2, FNBP1, SGK3, RAB11FIP4, JAZF1, FAAH, RBPJ, BLZF1, MYO1D, ABCD3, TSPAN5, FAM222A, PIGM, CIRBP, NSRP1, ELOVL1, PIP4K2A, ANKRD18A, PRDX1, ANLN, CHODL, TMEM235, PIGN, SCOC, DMXL1, TCERG1L, ATG14, RERE, LDLRAP1, ADAMTS4, BBS2, FAM13C, TMTC4, FAM124A, EXOC5, CEP290, SPP1, CHADL, PPP4R2, RNF170, PHACTR1, RFFL, ATP8A1, LDB3, LRP2, KIF1B, CTNNA3, ANKRD12, DAD1, MDM2, TRIQK, DNAJB2, RBL2, HMOX2, RDX, SLC39A11, NTM, SH3YL1, KATNIP, DIP2C, ANK2, MAP7, CACNA2D1, PLIN3, MPDZ, GK5, PIK3CB, NSD1, ACTN2, EIF4G3, ZMYM2, LIN54, CPEB1, RAB40B, KIDINS220, PRR18, PCSK7, GATM, LGR4, SYPL1, ENOSF1, HID1, CCNY, CAPN3, LGR5, EFS, IP6K3, TNS1, DAZAP2, SLC5A11, FNTA, CARF, NUP210L, UNC5B, SESN1, CADM4, TRMT13, SLC22A15, ULK2, PFDN2, TTC27, PSEN1, TFEB, NDUFAF3, DOCK1, INTU, COMMD1, PARN, PTK2, TTLL11, LIPA, FKTN, LTAP1, TIMMDC1, COMMD10, AGPAT4, KCNMB4, SLC9A9, OCIAD1, DRAP1, ADSS2, KRCC1, ABCA2, GAMT, MTRR, ARID5B, GPRC5B, ATG4B, SMURF1, SYT9, ADORA1, MYRF, PPP1R21, ZNF281, SLC35D2, KCNH8, GTF2H5, PPWD1, RHOG, SCD, HIP1, NUAK1, PDE1A, TMCC3, CSE1L, GPR37, MUSK, POLR3G, CPB1, MBOAT2, MRPL48, WIPF1, OAT, ELAVL3, FERMT2, ANK3, EFR3B, OSBP2, CORO2B, PBRM1, ABCA6, CCDC90B, CDIN1, TRPM6, CASD1, PMP2, PDE11A, RFC1, SLC35B3, LHPP, BEST1, DDT, RPS6KA5, XRCC4, LPGAT1, SNX6, LDLRAD3, CEP97, SYNGR2, RSRC1, USP54, HMGCL, SLC9B1, LGALS3BP, MYO9B, SNRNP40, PUF60, LRRC1, RPL7A, TUBB4A, BBIP1, P2RX7, TMED10, METTL8, ACYP2, CTTNBP2, SLC71A1, TMEM135, OMG, SLC25A29, TACC1, ANKRD17, CPOX, DPYSL2, SPINT2, ZNF3, ARPP19, NDUFA10, CCNYL1, SLC35A5, SOBP, KIF13B, ZNF189, USP48, PPIA, KNOP1, HNRNPDL, IFNGR1, PRKCZ, RALY, ZNF704, PACS2, DDRGK1, PLA2G4C, GPBP1L1, NLK, SLC38A9, KRIT1, MARCHF1, PIGC, NUDCD2, PLEKHA1, SRSF5, MYO1E, MBOAT1, C9orf85, FGFR2, SEC22C, ABHD17A, CA2, GATAD1, COX7A2, PRNP, ARHGEF37, REEP3, COL9A3, VEZF1, CD9, ZDHHC2, USP14, INSR, KATNBL1, FMNL2, KEL, C6orf89, ARFGEF3, MKRN3, HSD17B4, ECHDC1, STK39, DHCR24, GRHPR, MICAL3, GLIPR2, PLOD3, ZNF536, USH1C, EIF1, QDPR, PHLDB1, AKAP6, ZBTB20, KCTD3, LARP6, R3HCC1, USP8, ZNF609, IFIT2, SEMA4D, FAM13B, STX4, IVNS1ABP, NECAB1, SBF1, SYTL2, MICU2, ARGLU1, BTF3, C12orf76, SHROOM1, MCCC1, ZCCHC7, ATP11A, YBEY, CDKN1C, CNDP2, TP53TG5, PCBP4, PLEKHM3, STRN, ELOVL7, KLHDC1, SPAG9, CDK6, CNDP1, SERF2, CYBRD1, PMP22, APPBP2, ZFP14, WDR59, PRIMA1, ANKRD10, GPHRB, PPFIBP2, SGMS2, PTGDS, ATP1B1, PNPT1, OSTF1, NAPEPLD, PPM1B, WNK1, CLDN11, EXOC6B, PDE4B, ZKSCAN1, LMF1, EPB41L2, SLC48A1, ENDOD1, SACS, S100PBP, SEMA6A, DNM1L, GRM3, ILKAP, PIGH, CUEDC1, ST6GALNAC3, BAZ2B, UNC5C, CCNE2, KBTBD3, SLAIN1, CYB5R4, SAMD8, VWA1, CHMP2B, LCOR, ALCAM, C10orf90, PHLDA3, MVB12B, AFMID, PLEKHG1, CXXC5, PHGDH, BBS9, NACAD, PALM2AKAP2, PHLPP1, CCDC66, RALGDS, SVIP, ROGDI, RHOA, KIRREL3, ZFR, TMEM87A, ANO4, FAM131C, EEPD1, KCNJ2, SAMD12, PIGT, ZBED11, USP47, RUFY2, TRAPPC6A, UACA, H2AJ, AK5, SCGB2B2, NOL4L, RAP1A, PCGF5, MVP, ICE2, LAMTOR5, ZFYVE19, NEK3, RYBP, SCCPDH, CBFA2T2, KIF6, KIAA1755, MEGF10, FEZ1, PPA1, CAMKMT, EML2, CPM, TMEM219, SEMA3C, TIMP2, FARP2, FAF1, ADAM19, SPDYE2, ABHD6, SUMO1, LITAF, KCTD13, ANKS1B, SGPL1, TRA2A, LMBRD1, DICER1, PDE8A, MGA, GRID1, SLC35E3, HFE, UVRAG, SLCO3A1, CLDND1, SHANK3, ADAP1, SIRT2, TTYH2, UBB, PROX1, TMBIM6, IZUMO4, RALGPS1, NKX2-2, WDFY3, PPP1R14A, NQO1, UBAP1L, RPS9, ACSL1, ATP6V1E1, TSPAN15, NOX4, CARNS1, YTHDC1, TRMT10B, FTH1, DEPDC1B, POLR2G, SH3D19, PEX5L, WASF1, FAM177A1, SIK3, C1GALT1, EEIG1, ZNF608, CPB2, HSPA2, CA14, PPP2R3A, SPTLC2, EDIL3, STMN1, TMEM151A, PLEKHB1, ARHGAP21, CDK19, DOHH, SLTM, HPN, IQGAP1, BBX, ABL1, DNM2, MEIS1, ARIH2, CEP57, RCAN2, TSPAN8, ITGA2, ACTN4, RASSF2, PRMT2, TRAPPC13, RHBDL2, UBL3, PPFIBP1, CLCA4, SLC27A4, TMEM165, RPS14, INPP1, VAMP3, CPNE2, TECPR2, HAPLN2, RCAN1, MRPL19, UBR3, NCOA6, ELF1, PAQR6, ASPA, ITFG1, PAK2, HEPN1, TMEM144, NCAM1, RICTOR, QTMAN, RTN3, SEPTIN8, ZNF135, ZCRB1, CERT1, KLHL32, AAK1, COLGALT2, MTDH, DEPTOR, TMC7, PXK, FAM174B, ERMP1, PBX3, CFL1, SMAD2, GALNT6, UFM1, TRIM35, CD164, PAAF1, NSMCE2, LINGO1, EPHB2, UGT2B7, EFCAB11, DTX4, ZNF532, RABGAP1, FOXN2, DMTF1, TALDO1, SMIM14, PCDH9, BOK, MAP3K11, CCDC102B, TYW1, RWDD1, IBTK, RECK, LURAP1, ANAPC11, SPATA22, USP32, AMPD1, RHOU, SLC25A46, ARHGEF7, TMC6, POLK, ALKBH7, SECISBP2L, HMGB1, SERPINI1, TSHR, MAP1A, PRDM2, HIPK2, ST3GAL4, ZNF644, COL18A1, DIS3L2, SEPTIN10, ZNF529, TKT, ZCCHC24, TMEM168, PTPN11, MAP4K5, METTL15, OR7A5, PPP2R2C, HSD17B3, EIF2S2, EML1, TULP4, ARPC5, STXBP6, MAU2, TRIP12, DCUN1D4, PRKAR2A, TJAP1, CLIP4, SBDS, BTBD7, COX6C, NDUFS2, ANXA4, PGCKA1, SGK1, MPP2, GNG7, ST18, ARID4B, STARD9, STARD7, UBE2Z, ZRANB3, PTPRK, RALGAPB, PIK3C2B, NUCKS1, DLG2, TTC1, PDCD6IP, CLCN3, MFSD12, TSGA10, ZNF37A, DYNLRB1, CSAD, NCAM2, PHACTR4, AGAP1, ANKUB1, ITFG2, ABTB2, TRAFD1, SEC62, MED27, SH3RF1, LIPE, FAM91A1, OPALIN, ARHGAP22, ASPHD1, DYM, C1orf52, NDUFS7, PAIP2B, TPD52, PLCL1, ZDHHC20, CCDC88A, PCSK6, LLGL1, AP3B1, SLC24A2, PLPP1, GCLC, TUBE1, FAM107B, KLK6, ACYP1, ABCA8, PAPPA2, FGF1, L3MBTL4, FAM178B, SETD4, OSBPL1A, MXI1, TARS3, ITGAV, ELP2, ARRDC2, HEG1, SRD5A3, ARHGEF2, CENPP, CYLD, CDH19, GOLGA7, LRRC63, ELMO1, PPP1R16B, HINT3, CEP85, ANKRD23, HECTD4, ANKIB1, ZNF302, NRDC, TTC23L, PPP1R12B, FTL, GNB1, SEC11C, SSH2, CLOCK, PHIP, GAS2, RPSA, NCKAP5, DHX15, PAQR4, AZGP1, C21orf91, MTUS1, ARHGAP12, MYO6, SEC14L5, ERBB3, KIAA0586, RNF144A, ZBTB44, FOLH1, CDKAL1, ARRDC3, ERGIC2, GALNT7, NIPAL4, NALCN, PFN1, SEPTIN7, RNF125, TANC2, AMN1, EYA4, HELLS, PHAF1, GATAD2B, TMEM178A, TRAPPC2L, KCTD7, TDRD3, LANCL1, URM1, SH3BP4, HHIP, ZSCAN31, AMOTL2, ATP10B, SERINC5, PPP2R5A, SLCO1B1, MTURN, SRSF11, PDIA2, RHOBTB1, SLC45A3, PAQR8, EMC2, SETD7, RPS5, FRMD5, PIK3C3, ARSI, TYRO3, PRR5L, BACE1, RASGRP3, CELSR2, MOB3B, NAPG, SH3GL3, GREB1L, TPPP, SPATA6, RNF141, BACE2, KIF5C, TNPO1, HYCC1, NEO1, JAM3, LPAR1, SDCCAG8, CMTM5, TBCA, TTLL7, ELF2, SLC26A3, COMMD2, MAP6D1, IGSF11, ENPP6, GLCE, CHD1L, DCAF17, CLIP2, ZNF397, FAM120B, S100B, TRIM59, PSMB1, GARNL3, ATG3, CYP27A1, CCDC138, OR2L13, TTC7A, HIVEP3, SNX30, LIMA1, YWHAQ, RAB3GAP1, CSRP1, NKX6-2, BCAS3, THEMIS2, LRRC8B, SNCA, MFF, EDF1, LIMCH1, PDE5A, RTN4, ZFPL1, PRCD, CERS2, TMEM63A, ZNF365, COPA, DENND5A, HSD17B7, NINJ2, HSD11B1, SNRPC, SMIM5, STOX2, SLC13A3, SLFN5, SLC11A2, NMUR2, AGO3, TRAPPC10, SGK2, MPC1, AMD1, MAGI1, MITF, SLIRP, KIAA0232, STPG2, ARAP2, PPP1R3E, ATXN1, SLC22A23, VPS8, SUN2, JOSD2, PUS7L, STK3, MON2, NCBP3, VAMP1, AKAP11, FANCL, ZC3H6, ERMN, ALG14, MTMR10, TAOK1, ELOVL6, MTMR7, USP39, CLN8, NEGR1, USP40, RIOK3, GABARAPL2, TMBIM1, PSMB5, CERCAM
